Paper: PMC8779205
Gene lists read by software from the paper's tables and supplementary files (Rummagene). Names were converted to human gene symbols, whatever the organism studied; row order is not kept.

Column: Table_1.docx-0-Gene
Caption: and 72,000 single nucleotide polymorphisms (SNPs). The list of 54 genes is shown in **Supplementary Table 1**  Click here for additional data file
Genes (54): ABRAXAS1 ATM ATR ATRX BAP1 BARD1 BLM BRCA1 BRCA2 BRIP1 CDH1 CDK12 CHEK1 CHEK2 EMSY EPCAM FANCA FANCC FANCD2 FANCE FANCF FANCG FANCI FANCL FANCM HDAC2 KMT2D MDC1 MLH1 MRE11 MSH2 MSH6 MUTYH NBN NF1 PALB2 PARP1 PMS1 PMS2 PPP2R2A PTEN RAD50 RAD51 RAD51B RAD51C RAD51D RAD52 RAD54L SLX4 STK11 TP53 WRN XRCC1 XRCC2
